Paper: PMC7232969
Gene lists read by software from the paper's tables and supplementary files (Rummagene). Names were converted to human gene symbols, whatever the organism studied; row order is not kept.

Column: Table_8.XLSX-Sheet1-TF_id
Caption: mRNAs (Supplementary Table S7) and the TF/lncRNA network included 64 TFs and 40 lncRNAs (**Supplementary Table S8**)  Click here for additional data file
Genes (64): AR, BACH1, BATF3, BHLHE41, BMAL1, CEBPB, CEBPD, CEBPG, CREB3, EHF, ELF3, ELF4, ELF5, ELK1, ELK3, ERG, ESRRG, ETV1, ETV2, ETV6, ETV7, FLI1, FOS, GABPA, GATA5, HES2, HEY2, IRF5, KLF16, MAFF, MEIS3, MGA, MLXIPL, NFATC1, NFE2, NR2F1, NR3C1, NRL, PGR, PKNOX2, POU2F3, RARA, RARB, RARG, RFX3, RFX4, RUNX2, RXRA, RXRB, RXRG, SP1, SP4, SPI1, SPIC, SREBF2, TBX1, TBX2, TBX3, TCF4, TEAD1, TEAD3, TEAD4, TGIF1, TGIF2

Column: Table_7.XLSX-Sheet1-mRNA_id
Caption: TFs that failed validation, the TF/mRNA network included 30 TFs and 14 hub mRNAs (**Supplementary Table S7**)  Click here for additional data file
Genes (14): ADAMTS14, AHNAK2, COL1A2, COL5A1, COL5A2, LOX, MATN3, NKX3-2, SPX, SRPX2, TNFAIP6, TWIST1, UNC5CL, VCAN

Column: Table_7.XLSX-Sheet1-TF_id
Caption: TFs that failed validation, the TF/mRNA network included 30 TFs and 14 hub mRNAs (**Supplementary Table S7**)  Click here for additional data file
Genes (30): AR, BATF3, CEBPG, EHF, ELF3, ELF4, ELK1, ELK3, ERG, ETV1, ETV2, ETV6, ETV7, FOS, GABPA, KLF16, NR2F1, NRL, PKNOX2, RARA, RARB, RFX4, RXRB, RXRG, SP4, SPI1, TEAD1, TEAD3, TGIF1, TGIF2

Column: Table_6.DOCX-0-Gene_symbol
Caption: validate the associations between the 111 TFs and ETE, and 64/111 were successfully validated (**Supplementary Table S6**)  Click here for additional data file
Genes (55): AR, BACH1, BATF3, BHLHE41, BMAL1, CEBPB, CEBPG, CREB3, EHF, ELF3, ELF4, ELF5, ELK1, ELK3, ERG, ESRRG, ETV1, ETV2, ETV6, ETV7, FLI1, FOS, GABPA, GATA5, HES2, HEY2, IRF5, KLF16, MAFF, MEIS3, MGA, NFATC1, NR2F1, NRL, PGR, PKNOX2, POU2F3, RARA, RARB, RARG, RFX3, RFX4, RUNX2, RXRA, RXRG, SP1, SPI1, SREBF2, TBX2, TBX3, TEAD1, TEAD3, TEAD4, TGIF1, TGIF2

Column: Table_6.DOCX-0-Gene_symbol_1
Caption: validate the associations between the 111 TFs and ETE, and 64/111 were successfully validated (**Supplementary Table S6**)  Click here for additional data file
Genes (55): ATF4, ATF7, CEBPD, CEBPE, CLOCK, CTCF, E2F1, E2F2, E2F3, E2F4, EBF1, ELF1, ELF2, ELK4, ESRRA, ETS1, ETV3, ETV4, ETV5, FOXC1, GATA3, HES7, IRF2, IRF8, JDP2, JUN, MAFG, MEF2A, MEF2D, MEIS2, MLX, MLXIPL, MYBL2, NFE2, NR2F6, NR3C1, NR3C2, PKNOX1, POU2F1, RFX5, RUNX3, RXRB, SP3, SP4, SPIB, SPIC, TBX1, TBX15, TBX4, TBX5, TCF3, TCF4, TFEB, TFEC, USF1

Column: fgene-11-00453.nxml--Gene_symbol
Caption: 33 highly connected genes in the brown, greenyellow, and lightyellow modules as hub genes (**Table 1**)  Hub genes in modules associated with ETEAHNAK2ADAMTS14MARVELD1LOXUNC5CLSPXPRRX1OMDDCNADAM12COL6A3COL5A1COL3A1FAPNKX3-2TWIST1WISP1COL1A1MATN3COL11A1COL10A1SRPX2THBS2ADAMTS2C3orf80TNFAIP6COL5A2VCANDRP2MMP13CORINCTHRC1COL1A2
Genes (33): ADAM12, ADAMTS14, ADAMTS2, AHNAK2, C3orf80, CCN4, COL10A1, COL11A1, COL1A1, COL1A2, COL3A1, COL5A1, COL5A2, COL6A3, CORIN, CTHRC1, DCN, DRP2, FAP, LOX, MARVELD1, MATN3, MMP13, NKX3-2, OMD, PRRX1, SPX, SRPX2, THBS2, TNFAIP6, TWIST1, UNC5CL, VCAN

Column: Table_10.DOCX-0-Gene_symbol
Caption: optimized Cox regression model using the AIC algorithm contained 14 hub genes at last (**Supplementary Table S10**)  Click here for additional data file
Genes (14): ADAM12, AHNAK2, COL10A1, COL1A1, COL5A1, COL6A3, DRP2, FAP, MARVELD1, OMD, SRPX2, THBS2, TNFAIP6, VCAN
